Paper: PMC7412817
Gene lists read by software from the paper's tables and supplementary files (Rummagene). Names were converted to human gene symbols, whatever the organism studied; row order is not kept.

Column: 12014_2020_Article_9292.nxml--Gene_name
Caption: negativ R < − 0.5 to plasma CRP or cfDNA were selected (Tables 2, **4**)  SF proteins identified by proteomics with statistically significant correlation (p-value < 0.05) to plasma CRPSAA1CRPLRG1FGGKDELC2LBPPROS1ITIH3CFBFGAS100A9C9SERPINA3SERPINA1ACTA1APCSCFHCHI3L1LTFCFIC4BPAITIH4PON1RBP4CLEC3BAPOC3PRG4IGHMITIH2ITIH1FN1GPX3APOA1AFMTFSERPINA5GSNALBPGLYRP2TTRSERPINA4
Genes (40): TTR, POGLUT3, CFH, GSN, C4BPA, AFM, FGA, PGLYRP2, C9, LTF, RBP4, ITIH4, SERPINA3, LRG1, CHI3L1, CRP, PON1, LBP, GPX3, PRG4, SAA1, CFB, FN1, PROS1, ITIH3, ALB, APCS, ACTA1, SERPINA5, ITIH1, FGG, SERPINA1, CLEC3B, APOA1, S100A9, ITIH2, APOC3, SERPINA4, TF, CFI

Column: 12014_2020_9292_MOESM1_ESM.xlsx-Sheet1-Unnamed_2
Caption: using tandem MS by HCD fragmentation. All samples were analysed in triplicates, resulting in **1**  Additional file 1. Combined list of identified proteins in all samples
Genes (233): ALB, ARHGDIB, VCAN, PGD, FCN3, PROS1, CFHR2, SHBG, AHSG, CRP, PGLYRP2, ACTB, LCP1, ORM1, GPI, CA2, ANPEP, SERPINA1, JCHAIN, AZGP1, ACTN1, KIR2DL1, LBP, CTLA4, HP, CST3, C4A, APCS, F2, HAPLN1, HBD, TPI1, S100A12, KNG1, CFHR1, PPBP, CLEC3B, C1QB, H4C1, C1S, FGB, CHI3L1, S100A9, C8A, F9, CFP, ENO1, SERPINA6, FBLN1, ALDOC, AMBP, LTF, TTR, LYZ, GSTP1, CPB2, MMP3, C2, APOA1, C8B, ARHGDIA, SERPINA5, SAA1, KLKB1, FCGBP, C4B, HBB, CNDP1, COL6A3, RAC2, LTA4H, NQO1, LDHB, CTSG, TF, CRTAC1, GC, C1R, RBP4, AGT, APOC1, BTD, HRG, APOF, PFN1, B2M, APOM, SERPINA3, IGFALS, TMEM198, PPIA, S100A11, CFB, AZU1, TMSB4X, ADIPOQ, ACTL6A, HBA1, ALDOA, C1QC, CP, F10, IGL, CFH, PRG4, PYGL, CAPZA1, PLTP, F12, TGFBI, SERPINF1, SERPIND1, PRTN3, APOH, SERPINC1, ZNF142, MMP1, POGLUT3, TALDO1, TKT, GPX3, FGG, COMP, SAA2, MMP8, CD5L, CA1, TIMP1, LRG1, ANXA1, FCGR3A, LCN2, APOC2, A2M, IGFBP4, GSN, CFI, HPR, CLU, C4BPA, SERPINB1, ACTR3, PKM, MYH9, UGP2, LDHA, FCN2, POSTN, C3, GAPDH, APOA2, ACAN, TAGLN2, ITIH3, C6, FAT3, C5, DCD, MSN, SERPINA4, C7, CD14, ITIH1, FBP1, APOC3, ATRN, LUM, FGA, PZP, CD163, CAT, FN1, APOB, ITIH4, MPO, IQGAP1, FLNA, PGK1, IGLL1, MMP2, LPA, ACTG1, APOE, PTGDS, LGALS3BP, PLG, APOD, ANXA6, C4BPB, EEF2, CAP1, APOA4, TRIM24, VWF, ECM1, C1RL, DSP, UBA1, ORM2, MNDA, PON1, SERPING1, SERPINA7, HPX, CORO1A, A1BG, CFL1, C9, SERPINF2, SPP1, VIM, HABP2, CFD, CAPG, CPN2, EFEMP1, ELANE, LGALS1, VCAM1, CPN1, VPS13A, SERPINA10, SAA4, MMP9, S100A8, AFM, APOL1, C8G, VTN, COL1A1, ITIH2, ANXA3, YWHAZ
